Paper: PMC12359989
Gene lists read by software from the paper's tables and supplementary files (Rummagene). Names were converted to human gene symbols, whatever the organism studied; row order is not kept.

Column: 12935_2025_3942_MOESM1_ESM.xlsx-Table_S3-Table_S3_M1_and_M2_signatures
Genes (22): IL6, CD40, CD68, MARCO, FCGR1A, CD86, CXCL11, PTPRC, CCL5, IRF1, CD80, CXCL9, CCR7, CD14, TNF, IDO1, IL1B, IRF5, CXCL10, CSF1R, KYNU, IL1A

Column: 12935_2025_3942_MOESM1_ESM.xlsx-Table_S3-Unnamed_1
Genes (49): CSF1R, CTSD, CCL4, MMP14, WNT7B, ARG1, MRC1, CCL20, VTCN1, CTSA, TGFB1, ARG2, VEGFD, IL1RN, CD163, IRF4, CTSB, MMP9, VEGFC, TNFSF8, CCL17, CD68, MMP19, FCER2, MSR1, IL1R2, IL10, IL4R, TGFB2, MARCO, CCL22, VEGFB, TGFB3, CCL18, CD200R1, CD14, LYVE1, PDCD1LG2, CD274, VEGFA, PTPRC, TNFSF12, CCL13, FASLG, CD276, CLEC7A, CCL24, EGF, FN1
